Source: Rummagene, which extracts columns of genes from supplementary tables. Genes are given as human symbols even where the study used another organism, and not in the table's order.

Genes (15): ABCA4 SLC40A1 MPZ PMP22 IREB2 EGR2 HBB SFTPC CACNA1A GJB1 ABCA3 FTL CFTR FTH1 SFTPB
Column: 1471-2164-9-464.nxml--Gene
Caption: in identifying sequence variants in pools of amplicons from human genomic DNA. We selected **1**  Reference information for 16 genes (165 amplicons, representing 374 different sequence variants) included in the studyABCA3ABCA4CACNA1ACFTREGR2FTHFTLGJB1HBBIRP2LAMIN A/CMPZPMP22SFTPBSFTPCSLC40A1

Paper: PMC2569949
